Paper: PMC4240864
Gene lists read by software from the paper's tables and supplementary files (Rummagene). Names were converted to human gene symbols, whatever the organism studied; row order is not kept.

Column: 12967_2014_Article_306.nxml--Unnamed_0
Caption: in the eutopic endometrium of endometriosis patients before and after GnRHa treatment, we used **2**  Eutopic endometrial proteins showing significant differences in expression before and after GnRH agonist therapyHSPA5HSP90B1CCT5PDIA6LMNASASH1ALBPPA1HSPD1TMX1FGBAPOA1PDIA3DCNPHB2KRT1TPM4FGGPRDX4TUBA1BFTLFGAEFHA2TGM2SIGLEC16ACTG1
Genes (26): ACTG1 ALB APOA1 CCT5 DCN FGA FGB FGG FTL HSP90B1 HSPA5 HSPD1 KRT1 LMNA MICU3 PDIA3 PDIA6 PHB2 PPA1 PRDX4 SASH1 SIGLEC16 TGM2 TMX1 TPM4 TUBA1B
